Paper: PMC4147966
Source: Rummagene, which extracts columns of genes from supplementary tables. Genes are given as human symbols even where the study used another organism, and not in the table's order.

Column: bj4620385.pdf-1-Gene_name
Genes (9): JMJD7, JARID2, JMJD6, HIF1AN, HR, JMJD4, JMJD8, HSPBAP1, JMJD1C
